Paper: PMC3130285 (part 2 of 2)
Gene lists read by software from the paper's tables and supplementary files (Rummagene). Names were converted to human gene symbols, whatever the organism studied; row order is not kept.

Column: supp_gkr120_TableS4-NB2_5hmC_peak_table.xls-peak_chip_NB2-5hmC-_loess_ann-Unnamed_8
Caption: Supplementary Data
Genes (1337): PDE4A, TAF15, NPNT, GDNF, USP53, SULF1, TBX19, SALL4, PRTFDC1, TAF4, LYG2, CLDN19, PNPLA6, BAD, CD59, RLBP1, GNB1, PLD6, DYNLT2, RBM24, SAP18, HMGA1, GRXCR2, CLEC2L, HK3, CCDC88A, DSG2, GALNT10, SDHD, TRPV1, B4GALT1, AQP9, ERRFI1, NPHP3, AFP, RNASET2, NHP2, FAM110C, MACROD2, CNTD1, COA3, ZBP1, DVL2, MAD2L2, SETMAR, MAP1LC3A, ZNF512, ZNF235, FKBP7, HSPA5, RTP2, MYO7A, ZMYND11, NNT, CASP2, TAS2R40, CAMK2N1, SENP3, PPIL6, MFSD2A, METTL24, ASMT, GAST, UCN2, HDGFL1, PRELID3B, STYXL1, TC2N, MYO1C, C2orf81, CHN2, EDAR, WWP2, SLC66A2, FGFBP2, KIF3C, ZBTB5, GEMIN5, SLC30A10, SYNGR1, MT2A, PRM3, EYA2, F2R, LHCGR, SLC43A3, S100A1, SCGB2A2, IDS, C2CD3, LDLRAD1, TMEM26, KLHL25, SLC39A13, C1QL1, GBA3, RASSF1, ZFAT, CYB561, CCDC87, PALM3, SLC7A6, DBNDD2, GPR108, EAPP, PARP12, SOX1, HSF5, CPNE2, FAM20C, SPACA5B, SPR, PPP1R14B, FGL1, FRAS1, ACTG2, G2E3, NUDT4B, EID3, TAT, SYT16, WDR82, DSEL, MAPDA, PLXNA1, ZNF558, TMEM59, DNLZ, HSFX1, DCAF4, SLC14A1, NGDN, INSM1, FECH, EIF1AD, ANKRD27, LIFR, B4GALT2, BCAR1, GABRB3, C22orf31, SGK2, DGKD, AP5Z1, OR13J1, RTN2, GABRG1, PALD1, ZBTB12, SMCO4, DIPK2A, MPI, SMG5, SRSF3, NOS1, KCTD6, IGSF11, ASTN2, PELI3, CXCL16, SLX4, HOXA1, HDAC4, IMPDH1, SLFN13, CDKN2A, ZBTB48, KPNA6, NHSL1, SOST, CPA1, CREBBP, IRF7, MYDGF, LMO7, MRPS6, SCAMP1, RRAGC, PODXL2, CFAP141, CHPT1, HYPK, P2RY6, LAMA2, LSMEM2, SH3GL2, CTBP1, LCAT, ST8SIA3, ERAS, TBXA2R, MPP3, VWA5B1, ADAMTS7, ARTN, TPPP2, FGD1, CCNI, RNF31, CRIM1, CRABP1, BCL10, DDB1, TMEM200B, ALDH4A1, PRKD1, AMPD3, C4B, DNAJC13, BTNL8, PDGFB, GPR27, TRAPPC1, PLEKHA1, TGIF2, FAM8A1, ELOB, PCDH20, LHFPL2, CCDC92, USE1, TNFSF15, FOXJ2, CFDP1, CYP7B1, RAPGEF3, NRDC, C8orf74, DPYSL2, TUBGCP3, SORBS2, KRT71, GTF2F1, SLC13A3, PRKCB, OR2L13, USP24, EML1, RAB11FIP4, TAFA5, FASTK, GJB2, S100G, HSP90B1, BCAP31, AGPAT3, SERINC4, NNAT, ZNF350, SYNJ2, SOBP, IQSEC1, ACE, DALRD3, RUNX2, CPNE1, HGF, VDR, TRAF1, SLC5A3, DUOX1, SH2D4A, RFFL, PARP6, KIF11, CMIP, C12orf75, CTAG1B, GYG2, DRAP1, BRME1, SBNO2, RENBP, ABR, OR1S1, AKAP5, DCTD, NOL3, MRPL23, MAP3K8, CTNND2, MEST, UBTD1, FAM174C, RGS20, MTHFSD, POU2F2, ZNF148, GATA2, CDC14B, HELQ, NUDT4, IFNGR1, NUTM1, ZBTB8A, XPNPEP2, MRGPRE, IMPA1, TTC7A, ENTREP1, VAV3, RETREG1, SYCE1, MID1IP1, CTAG1A, DEFB1, SMDT1, IL5, XRCC1, DMTN, ATP2B3, ARMC10, TMEM171, TUBA1B, TTC23L, OR56A3, PLEKHG5, DNAJA4, SMOX, EIF5A2, ITGA8, DLG2, KIAA1217, RWDD2A, ARNT2, ACRBP, CLMP, ATG10, ZNF396, PIWIL4, DPP10, CLN6, SLC75A1, WBP2NL, SGK1, GPR25, NTAN1, OVCH1, RPS19BP1, PPP1R1B, PROP1, TCEA3, EEF1G, WNT3, FLVCR1, CTBS, GZF1, SSX2IP, CSNK1A1L, NKPD1, POPDC2, SH3GL3, HRH2, FCRLA, STK11IP, USP3, KLHL3, DNAH7, ELP6, GCC1, TXNDC5, ADAMTS8, BLVRA, BMX, S1PR3, COL17A1, DUS1L, MICALL1, BIVM, IRF2BP2, DEPDC1B, ERAP1, CD9, AGPAT4, CACNB4, AVPR2, CACNG7, HEATR3, HSD11B1, SLC26A9, PNMA6A, CTDSPL2, BACH2, MAB21L3, TAS2R31, MLN, FPR1, KIF3B, GRAMD2B, TRIP6, STAG1, SLC9B1, GPR12, RCC2, PLEKHA3, IL37, ZNF18, ADGRG3, TBC1D14, ZIC5, TGFA, EPSTI1, GNA15, PLEC, PABPC1L2A, C1orf21, ADAMTS3, DEPP1, CD247, AKAP9, TP63, CRYAB, NPAS2, MGAT4B, AMZ1, TSKS, DDX50, GPAT2, EOLA1, THBS4, ITPR2, NOP10, SRP14, TCP11, C11orf16, RGPD3, TGDS, PCNX4, PITPNA, SULF2, PTPRE, IER5L, OR2T29, RNASE6, ZNF518A, SDK1, BNIP3, ATOX1, NPTN, TACSTD2, LIMK2, DMBT1, MYBPC3, CLDND2, ACO1, CMPK1, PXDC1, HSFX2, SACM1L, DNAI2, LSP1, ELMOD1, NCOR2, HACD4, BTG2, ZNF527, ODC1, SSBP3, TTYH2, TMEM163, CCDC54, MEI1, EHBP1L1, EMC8, SMPD1, GATA1, UMOD, DIO2, DEFB104B, MCM8, CC2D1A, P3H2, CEP72, NUDT10, PYGM, TRIM59, MGAT4A, PACS2, SSR4, ATXN7L3, SDHB, SERPINA9, DTNA, KCTD1, MIDEAS, CELF2, BHMT, PDPN, TM4SF18, OCIAD1, RARG, ARRDC3, LGALS4, FKBP4, FUT9, TLNRD1, H2AB3, INPP5D, CHMP2B, RCSD1, TMEM51, EDDM3A, ALG1L2, MTA3, BRF1, MIB2, PRDM1, UBL4A, GASK1B, ATP6V1G2, SLC25A1, CNST, NMI, THSD7A, ESAM, GAK, MME, SEMA4A, MS4A10, LSM11, TNFRSF19, PABPN1, ZMYND15, MEIS3, GALC, MSMB, LEFTY2, UQCRC2, DKK3, PLD1, ABCA2, ARL4C, ANGPTL7, TSSK3, NECAB1, CNTNAP4, UBE2D3, ELL2, NFAM1, RALGAPA2, TM9SF2, PRSS48, KLHL34, GPS1, CLDN14, PLCG1, HNF4G, ZHX3, AVEN, CSNK2A3, SLC13A4, RGS8, ADORA1, NEURL1, MXRA7, PDE3B, TP53BP1, MYL12A, AIM2, ATP5F1E, PPP1R2C, PQBP1, ECE2, LMBR1L, PXDN, SARNP, OPN5, HMGCS2, CLUL1, APOD, CHAC1, KCNS3, FGF1, ANXA5, KHDRBS3, CPD, ATP6V1E2, VCX2, MRPL9, LDHAL6B, WNT16, TNFRSF9, SCN2A, DNAH11, EFCC1, TMTC4, WDFY4, HSPB3, CTHRC1, NAPG, MRPL12, CALHM6, AGPAT1, CEP135, APOB, RSPO2, TMIGD1, CLPTM1L, INSIG1, ABCC6, BMERB1, NOD2, BCL6, SLC27A5, NKAPL, SIRAL2, ABCB4, TMEM63C, ANKRD53, OTUD6A, ARHGAP25, SLC9A3, SCT, SLC38A2, CP, MACROH2A1, GLIS1, TMEM100, TRIM7, WDR33, KCNC4, PRMT7, CALD1, RBMXL3, PHLDB2, ACTA2, RTP5, DND1, DEAF1, HDAC7, TMEM88, GET4, SLFN5, BMP15, HSPG2, NELL1, USP35, PANX1, ATF7IP2, NUP210L, SZT2, ADCYAP1R1, TRIL, APEX2, INSC, SLC25A25, YTHDC2, DNAH10, DCAKD, SQSTM1, SLC26A3, TRIM74, OR1Q1, CNTN4, TAS1R3, SMPD3, NDRG1, NDUFAF6, PXYLP1, DTX3L, PIP5K1A, LRRC52, TCEAL4, GAREM1, SLC25A51, WWC2, SAV1, KBTBD11, STK39, PTCH1, ANKRD13D, F11, PLD5, B3GAT2, ST6GAL1, ARPC3, MRPL22, CDH23, PDCD1LG2, RMDN2, CASP12, TYW3, NCAM2, NUAK1, NKX1-2, GIMAP5, SDF4, FKBP6, HLA-DMA, ERBB4, TMPRSS12, NINJ1, NMUR1, EEPD1, PAQR4, DCC, DAO, DDX20, ARSI, CDK5RAP3, ANGPT2, AMDHD1, TMEM86A, DYSF, KMT5B, ELOVL7, ACSL5, RARA, PHAF1, CSMD1, TSPAN2, DMKN, C5orf15, BTN3A3, RNASEK, TMEM79, AKIP1, BNIP3L, FFAR3, RBP3, YJEFN3, NRXN3, BAMBI, MDGA1, CKM, DCHS1, UMODL1, C1QTNF7, DRAXIN, MYBPHL, TMEM208, PDGFRL, PLXNA2, TRIM11, SLC2A11, GNAS, JMJD7, NDFIP1, SH3BP5, CLRN1, TRPC5, PLEKHA5, TAF9B, LDLRAP1, SLC39A10, GPR45, EPHX2, S100A13, F11R, TRIM65, PRKAG2, BICDL1, OR2T5, VSTM2L, CBX5, STK24, EXTL1, TTC7B, MRPL19, SERPINB1, RNFT2, EIF2AK2, LTA4H, CHST1, MOG, MAGEA8, JMJD7-PLA2G4B, SGSH, SLITRK2, CACNG1, HIBADH, SCGB1A1, TIMM13, CHST3, ADCYAP1, GPX3, PALM2AKAP2, ULK2, ANO9, TSPAN11, RTN1, F8, SYNPO, C1QTNF1, UGT1A6, HASPIN, C1QL4, CCDC106, FOXN2, THRSP, PLSCR4, HPS4, GLB1L, PIP5KL1, CHAF1B, FBP1, FLRT2, TMEM64, EGFL8, MRPS27, C4A, SRSF12, SETX, FFAR1, PMEPA1, ATF3, JOSD2, VAMP1, TFE3, TRIM9, FOXO1, PTPN5, HS2ST1, BEST3, SYBU, SLC25A18, DAP, SERPINA6, GPRC5C, TMC6, TMBIM4, SULT1C2, SNED1, NEK7, FAM180A, ZNF609, RAPGEF1, ME1, TP53RK, PCNX2, C8B, COL11A1, NPC2, MMP14, HSPA12A, NFYA, GALM, GPAT4, YES1, PCDH19, PELP1, LFNG, AMZ2, TESPA1, PRAG1, LGALS3, DCUN1D1, ARFGEF3, TPPP3, PID1, ISLR, GMPPA, FBXO48, KIF5B, PRKACA, REC8, B3GNT2, IL17RA, ZNF239, FANCC, FAM217B, HAAO, KCNIP1, H2AB2, COCH, TNFSF8, FAM193B, GCNT4, ZNF449, ZNF280D, NCF4, ROR2, GOLGA3, KLF6, TMPRSS3, EFHD2, ZNF721, SOWAHB, ESPNL, SRRM5, MX2, NDUFA2, BTN3A1, CTBP2, GNB3, WFDC2, BTBD1, TEX29, PCYT2, ZNF217, PLEKHG7, LIME1, PLEKHF1, ELF5, CHST12, PHOX2A, USP19, TEX55, TLCD3B, NEUROG1, CRYGC, CSMD2, FGF20, F13A1, VSIG8, DGKQ, NDUFAF3, RBP1, GLIS3, NEDD4L, MINDY1, LACC1, NOS3, PLAGL1, EP300, CSRP2, KRT31, IGDCC4, SFRP2, TMEM91, DYRK1B, QSOX1, TMEM161B, HLF, XBP1, INPP4B, ADIG, ANKRD7, TRIM50, JAZF1, SV2B, NTF4, UBE4B, POU6F1, SYCP2, KCNQ3, NOC2L, OR2B11, WNT5B, GGACT, APBB1IP, EIF3M, TSSK4, SLC41A3, FRK, MGAT1, TRMT61A, COBL, S100P, ADRB1, SLC25A45, PDPK1, OPN1LW, SSTR2, NPVF, VILL, VAMP3, EIF6, ARF5, APOL3, FLRT1, CMTM6, RYBP, RNF32, PLA2G4F, MTSS1, FBXW4, SP140, STRAP, MOCS1, SMAD9, KRTAP10-2, UBALD1, EML3, GPR68, CLIC6, SPG21, REEP3, TMC8, PLXND1, WDR83, NPHS2, WFDC6, SH2D1A, USP6NL, PKD2, UGT1A1, ITGB4, ZNF14, SPIDR, LIN9, PPM1B, SLC25A28, ATP6AP1, PRR27, LIMCH1, ARFGAP2, OR5B21, MFAP3L, DNAJB8, TLCD3A, HIPK2, IFIT1B, MED6, ZDHHC9, LHX2, CD82, ZBTB22, CRISPLD2, PON1, PNPLA4, CCDC112, JAM2, PDE6B, CCSER2, TSPAN33, DDX51, ALDH3A1, PTOV1, SYNPO2L, HABP2, CYP8B1, COPG2, CAD, LRRC24, SYT8, NDUFA13, RNF38, TMEM177, EPS8L2, KLHL41, ZNF135, CRADD, KBTBD8, PHF23, TMED6, ANOS1, ADCY1, IFFO1, CRHBP, DNAL1, SLC2A2, SYNDIG1, VCX3B, TRPM1, GPR171, ANPEP, ITPR1, NDRG2, C17orf78, EMILIN1, P4HA2, MAGOH, XAGE3, MAPRE2, NIN, DPY19L1, HSPA1L, PARVA, CCDC18, PLIN2, RASAL1, CDH13, PRKAR1B, ARSB, RNF144B, RNPEPL1, PDXP, OR51G2, SPRING1, ATXN7L1, MALT1, ZNF407, CFTR, SMIM3, FAM178B, WFIKKN2, SLC10A2, TP53INP1, FCRLB, HNMT, TMEM219, TREM2, ANGPTL2, SQLE, SPRR1A, TCIM, ARV1, CIMIP2B, ASIC2, ADCY9, EZR, NCF2, CRMP1, CLDN20, RNF5, IRAG1, GUK1, VPS29, GLS2, SGPP2, DIP2C, HDLBP, ANK1, STH, SMYD2, MTA1, MAGEB18, TMSB4Y, COL9A2, CA1, IL1RN, SLC9C1, PPP1R42, GLUL, MMP17, BRD7, ARHGEF3, NHLH2, SLC22A2, ADSS1, FRRS1L, ZNF32, CTSE, SCGB1D1, PABPC1L2B, PAAF1, UBE2A, TMEM52, RACK1, NPR2, RASSF5, CCNA1, DCAF8L1, BTBD6, OR9Q2, TKTL1, FNDC4, CCS, RECQL4, BUB1B, ZBTB11, RRAD, PPP2R2D, AK5, KRCC1, CYGB, GATD3, HIVEP3, EXOSC6, PDE9A, INPP5F, PRUNE1, PLCL2, MGAT3, EPHX1, KLF11, ANKRD44, ANXA2, WHAMM, CUL7, IGF2BP2, TENT5A, NLRP1, HSD17B2, FMOD, H2AB1, GALNT9, ARMC3, LIPJ, CAVIN2, FOXP2, SMAD3, TMSB4X, PTGDR, PAXX, FBLN5, CDKN1B, PRICKLE1, CAPN3, OBSL1, PTGIR, C1QB, OR51G1, VANGL2, MPPED1, RWDD3, DNAH2, PASD1, CRACDL, KALRN, MTA2, MAPK4, FGF12, BCL2A1, SPACA9, APLP2, SLC22A23, ST3GAL4, PREX2, L3MBTL1, EYA4, XYLT1, SLC17A4, SEMA5A, TULP3, ADAM19, TRIP10, WHR1, JARID2, PLXNB1, TMEM178A, NAP1L5, RBFOX1, SLC25A34, OR6V1, KCNJ10, CHRNA9, BACH1, MFSD1, PIK3R2, GGT1, HTR2A, FAM24B, TP53, ZDHHC2, ENO2, NKX2-2, UGP2, ABHD1, MEAF6, GRK7, KIAA0232, TAAR9, GCKR, MTREX, DNHD1, FABP1, ADRA1B, RHBDL1, RHOA, DBN1, RCOR1, C1RL, MYO9B, NME2, TMEM65, AADAC, CERS2, MAGEE2, EIF4E3, BLTP2, ELMOD2, NOXO1, GASK1A, ANKS4B, KLF3, SMC2, CRYBB1, LEF1, AAGAB, DRG1, LRP5, CCNB3, PRCD, MRGPRF, BLOC1S2, MOCOS, DENND2B, LMO4, SPATS2L, IL12B, TGM3, NHS, DPY19L3, EHMT1, SLA, METTL17, RUBCNL, MYF6, HIGD1C, HPCAL1, GDF2, TPP2, COL18A1, APOO, RHBDL3, SH2D4B, PRND, B3GNT7, TP53I11, MED28, PLEKHG3, C15orf62, DDR2, RAB31, NEU4, DARS1, SAXO6, AQP5, DEFB104A, SLC4A1AP, PTPN6, MBD1, BICD1, TMEM243, SLC15A3, CEP350, SLC6A6, MEA1, RIPPLY1, ADH4, GYPA, ADGB, SLC11A2, EMC10, ATOH8, MUC15, KCNC3, CCDC136, FAXC, MTHFS, DLG1, RNF167, GARIN5A, LOXL4, RHOB, SLC71A1, LRRC4B, TPPP, ANKH, FGF7, CPNE6, ITIH5, CHDH, CTLA4, CDK13

Column: supp_gkr120_TableS4-NB2_5hmC_peak_table.xls-peak_chip_NB2-5hmC-_loess_ann-Unnamed_13
Caption: Supplementary Data
Genes (724): PRKCZ, RAD9B, P3H3, ROM1, NOC4L, SLC75A1, SSBP3, BANF1, PDGFB, DYSF, CMIP, IMPDH1, LMNB2, SLC16A8, SPACA5, CLDN14, CHST15, DNAAF5, JMJD8, ITGAE, SPATA31H1, STK24, P3H2, FAM178B, MAD2L2, MRPS18C, DBT, PRELID3B, TFB1M, WRAP53, JAKMIP3, AFAP1, MTOR, EXOC2, CABLES2, OARD1, TMEM175, MOV10L1, ZNF785, PIGG, UBE2I, ZBTB17, GALNT9, DHRSX, KIF1A, PLEKHG5, FBXL18, CRYZ, ZNF217, B3GALT6, ANK1, TP63, CHD8, SRRD, INHA, DNAH17, LMTK1, ADAP1, ATP9B, MGAT1, ZGPAT, TMED5, MAP7, BTBD2, IRS2, AP2A1, MYT1L, AK8, FOXK1, MCPH1, GALNT2, RTN4RL1, COLEC12, TKTL1, PALM2AKAP2, EFCAB7, UGT1A8, MCF2L, TNFSF12-TNFSF13, ITPKB, GTSE1, TBC1D14, KLHL36, LYPD1, SETMAR, SH3BP5, KLHL35, TRPV1, NHS, PCBP3, AKAP17A, FAM3A, CACNG2, PSTPIP1, DNAJC17, CDC42EP4, LTAP1, CHRNA4, PRKAR1B, FURIN, LRFN4, TYK2, CBX4, CELF2, GPR39, CCNP, PTPRE, USP35, EHD4, SGTA, MAST3, TBKBP1, TBC1D22A, PACSIN3, SLC25A11, LCMT2, IFFO1, YWHAG, IL17RB, LSM7, BICD2, PNMA8B, CIITA, SORBS2, AGPAT4, INSC, DSCAML1, DUSP14, FGF1, DLL1, AP3D1, PHRF1, TKFC, PPP2R3B, SRCIN1, NOTCH1, ZNF516, KLHDC3, GMIP, ERMARD, TTC13, ZBTB43, PTDSS2, CAPN3, SYNPO2L, PLAGL1, TMEM259, GPR137, ECE2, NIN, ING1, TXNRD1, UGT1A7, UGT1A9, POU2AF3, AGRN, ATXN1, FUT2, SH2D4B, FUT7, CNTN4, CERK, ANO3, ATP11A, PPME1, B9D2, MGAT4B, C11orf68, TMEM79, RBFOX1, KLHL17, SMPD2, TG, HSPB2, H6PD, DAB2IP, DMRTA2, ADCY9, IGF1R, ZNF319, LYRM4, RGS20, DUOXA1, GAS6, GFOD1, HSPA1B, HERC3, MYO18A, ABLIM2, CDH4, EP400, NHLH2, MTCL1, ATCAY, ZIC4, SLCO5A1, MGRN1, SOWAHB, EGR2, PC, LMO7, GNA12, DBNDD2, TNFSF13, EMC10, CACNA1I, SCRT1, SLC14A1, TMEM139, MYRF, CARD9, MEST, SDK1, LAMB2, BTBD6, PRUNE2, RBP3, LRRC23, MPO, DRC4, SPEN, IL1RN, DHX29, BRD1, SLC15A4, EGR1, AP2A2, C1orf94, ZBTB7A, TSGA13, MYO1E, CCDC38, DMTN, S100A13, SPG7, CDKN2A, MTMR1, HIPK2, KLF2, RHBDF1, IK, CHLSN, NPAS3, TSNARE1, SYNPO, FOXN3, INPP5A, IRS1, RAB35, DPP10, PLXNB2, TMCC2, RPTOR, ROR2, SLC12A4, FAM124A, EHMT1, AOPEP, MVB12B, RBM12, MED16, RALGPS1, BAHCC1, SLCO4A1, TAS1R1, TBXAS1, MKNK2, CLIP2, RGS9BP, ZNF664, FZD9, CNTNAP4, TBCD, CACNB4, MAPKBP1, PRR4, RFFL, PKD1, DNAJB6, ZNF428, USF2, UNC93B1, LMF1, TFB2M, JPH3, PTBP1, COX19, MAD1L1, ISCA2, DPP6, ADARB2, DOCK4, NXN, ATG16L1, CISD2, HECTD4, MCOLN1, PRDM16, CUX1, HSPA1A, PLEKHA5, CHN2, PNPLA6, RAPGEF1, SPSB1, TRIM32, ADSS1, ACACA, ZNF787, RASSF1, CXorf58, RBM12B, KLF13, DIO2, MDH2, IGF2R, PRH1, IGFALS, TMPRSS11F, DRAXIN, CXXC5, TIMM17B, ZNF710, VAV2, MYORG, DTNA, CTBP1, PARP9, AJAP1, LFNG, ZMYND8, DTX2, HDAC4, FOXK2, TOP1, H2BC5, PRRC2B, RTN1, SACK1A, RASSF5, RARA, GYS1, SYBU, NFASC, UXT, RNF208, GRAMD2B, VASH1, AVPR2, RPS3, DIDO1, INHBA, SBNO2, DEDD2, SGK2, ARHGAP25, TPPP, UNC80, ESYT3, MAPT, EIF4G1, GUK1, LRRC8A, ESRP2, CHRM5, ACSL1, CTPS2, KLHDC4, SIRT7, MGAT3, NCLN, TCEANC2, TTYH2, TRAPPC12, ABT1, RASSF4, SYNGR1, GALNT10, SHROOM2, SQSTM1, SLC22A23, PRDM8, AGPAT1, ENTREP1, ANKRD11, KCTD21, B3GNT9, POGLUT2, KCNJ5, OPN5, GNG4, MYO10, NCOR2, FAM171A1, ZBED3, GEMIN4, TMEM80, LRRC47, FBXO46, DIP2C, VSIG8, POU6F1, TMC8, GNAS, SUN1, NRXN3, CSNK1D, PLEKHM2, SLA, ZBED1, PTOV1, WDR20, GDNF, DGKD, BCAR1, KLF3, PIEZO1, HLX, PRAM1, PCNT, MYO7B, LSP1, ASPDH, RBMXL3, NFKBIL1, IQCH, DALRD3, MACROD1, PHF23, TRIM2, KCND2, PRKACA, PIP5K1C, GSE1, LDLRAD4, INTS11, RXRA, MIDEAS, FGFR3, NEDD4L, NLGN4Y, P2RY6, NMRK2, COA4, LRRC4B, NME1-NME2, BEST3, RCVRN, C1QTNF7, PNPLA7, DHX33, SMAD3, PTPRS, PTCD2, FLCN, HSD11B1, RTL4, ABL1, ELF5, KLHDC7A, TRIM17, CHRNB2, SLX9, WDR43, FGR, MAPK8IP3, GALNS, SCAMP4, RFX2, EYA4, TRMT6, EML3, MFSD12, GREB1, TMUB1, NOP14, FBXL13, SH3PXD2B, SIX3, BACH1, ACTN1, CSNK1G2, EBF3, RETREG1, ATXN7L1, WNT5B, CLUL1, PIM3, STK16, IDH3G, RECQL5, SRRM2, LPCAT1, TCTA, TMEM37, DMKN, CBFA2T2, ITIH5, TOP1MT, NAIF1, PACS2, INKA2, IGSF21, RASA3, OAZ3, PTPRN2, DGKG, SHC2, AGAP1, GARIN5A, PEG3, NDUFA13, MOCS1, BMPER, CACTIN, F8, EFR3B, SEC14L1, PSMA1, TENT4A, MED12L, PDE9A, ORMDL2, NEURL4, LDHD, EEF2, NDOR1, KCNK15, KCNIP1, ARC, IL17RD, MAN2B1, CLCN7, PSME2, VAV3, PDPN, EIPR1, BRSK2, SHPK, WWP2, KCTD1, PPP1R3D, GABARAP, COX4I1, UGT1A3, PRR5, ASAP1, SKI, MBD2, RBM15B, KIF1B, UPP1, CNTROB, MYOM2, ATP6V0A2, CHKB, KCNF1, SPMIP6, EIF3G, TRAF7, KLHL21, CLRN1, DENND2B, CBX5, PSKH1, PLPPR2, DLGAP2, PKN1, CD248, CCDC122, DNAJC5, SLC41A3, NMT1, NHSL1, HSD17B1, ZFAT, RAI1, HGS, TSPEAR, LRCH2, SPATA2, FMN2, KIAA1217, NLGN4X, SLC26A9, EPHX1, GNG7, SCLY, AXIN2, BANP, GALNT18, FAM20C, TNFRSF19, SOWAHC, PLEC, COXFA4L2, SPSB3, ADAT3, FZD1, ITGB4, KCNT1, SAFB2, PDE4A, GRM3, CLTCL1, RTN2, PRDM1, SLC44A2, LETM1, SUPT3H, SPTBN1, DHCR7, HAUS8, PGM3, PMEPA1, SNX29, MEGF11, BCOR, GAL3ST1, ZNF469, NFATC1, ASTN2, EIF2AK2, DPYSL4, ARHGEF10, MIDN, PDCD6, MMS19, RB1, GLIS3, FAM227B, BMERB1, GET4, IQSEC2, SDCCAG8, ZIM2, LRRC27, THBS2, CTDP1, CDHR5, HHIPL1, KCNQ3, XKR4, CUL1, SLC13A3, ZDHHC1, ABR, PLCXD2, RFNG, DNAJA4, MAEA, MAFG, AGAP2, FAM53A, TMC6, STUB1, SLC12A9, TIMM8B, LPIN1, ARMC7, SLC12A7, AHRR, MEIS1, PCGF3, COL18A1, BCL6, SLC7A6OS, SLC27A1, CPNE1, ACTA2, CTBP2, MYO1C, TENM2, ARSB, HERC2, CFAP74, AMPD3, DAZAP1, NAP1L4, UGT1A10, DOT1L, RADIL, LRRC14, DLG2, SLC26A11, SLC45A4, SYCE1, WNT16, THBD, PDE6B, UGT1A4, BRF1, SERINC4, COL20A1, TAFA5, SUPT7L, ZNF768, F7, UGT1A6, ALOX12, ZNF75D, ABCD1, BLCAP, EIF3A, RPS6KA2, FGF12, HNRNPM, ADGRA1, ERICH1, APLF, ATP6V0B, AMZ1, KDM4B, RBP1, SGK1, UGT1A5, AGPAT3, PGBD5, RPL4, AP3B2, TBC1D16, EIF4E3, ARHGEF18, LASP1

Column: supp_gkr120_TableS2-NB2_5mC_peak_table.xls-peak_chip_NB2-5mC-loess_ann-Unnamed_8
Caption: Supplementary Data
Genes (531): CCDC177, ABCB9, VCY, GSDMD, POTEC, TIGIT, ACTG1, PRR20E, GJB4, TUBA3D, BID, EIF5B, NQO2, RUFY3, CALHM1, MMP23B, OR10H3, ATF7, MRGPRG, SSBP2, GPAT2, MAP1A, LRFN5, RGS20, UBALD1, FAM20B, TBXAS1, UBXN4, POTEB, TRIM29, QRICH2, CALML5, SLC25A52, FTCD, JOSD1, VWA5A, RNF138, SOWAHB, ZNRF4, ESR1, DAZ1, CES1, TRIM50, SLC35D2, KRR1, PAX6, PRR23B, OR5B3, PPP2R3B, NAPG, KLHL35, ASZ1, SNU13, GCM1, GLUD2, RBM11, TRIM74, DIO3, PDE4B, MYADML2, RRP1B, VCY1B, ATPAF1, PRR20D, RSF1, ADSS1, GPR26, EFHD2, CTAG1B, SLC22A2, CATSPER2, PRR20B, MMP27, DENND3, SLC51A, RHOXF1, INSL6, BPIFB4, BPY2B, KIAA1958, UBE2E1, CLDN18, FBXO2, TRIM2, C16orf86, HMGN1, SCCPDH, KRTAP17-1, KRTAP10-5, GXYLT1, ZSCAN5A, AHNAK2, ZBTB18, TRPC3, SLCO1A2, HOXA10, TKTL1, TEX28, H3-4, MASP2, MBD3L1, CENPK, L3MBTL1, TTC39A, DNASE1L2, DBNDD2, PRR21, ESRRB, PEDS1-UBE2V1, NNAT, PRKACG, DOK5, GRM8, DEFB1, AIP, ZNF331, PTPRR, MSLN, PRR20C, MTNR1B, PDE9A, KRT86, JMJD8, WDR89, FKBP6, VCX2, ADSS2, ANKRD30BL, FFAR1, KDM3B, QPCT, DENND1B, LAMA3, ESRP2, SLC26A4, ZDHHC11, TSEN54, MTNAP1, FTHL17, AAMDC, PON3, MORC1, VPS16, POTEE, RAB41, EXOSC6, DCAF4L1, PCED1A, BOLL, OR2L13, FAM81A, ZMIZ1, DNAJC5G, KANSL3, ZNF518B, OR6B3, SLC25A24, KCNV2, RPP30, PEX26, FAM219A, CEP44, RBMXL2, PROSER3, BTBD1, MGST1, PEDS1, BLVRB, MUC4, PSMA8, CAMK1G, NPTXR, OR2T35, KCNIP4, GCG, DPM1, A4GALT, DAZ2, RBM44, KRT20, SHROOM4, WNK2, ZNF382, TDRD6, CTAG1A, COL4A4, ACTL7B, PEMT, TDRD1, RBM46, DCAF4L2, PPWD1, PGBD3, PIK3R1, CXorf49B, GRM1, CCR9, ENKD1, DAZ4, ADAM10, ZNF540, PDE2A, TERB1, TNNT3, SOHLH2, INPP5F, USP44, CSPG5, DPP4, PRSS50, TAB2, PLGRKT, PDIK1L, LRRC32, LCE3B, RHO, C5orf47, LUZP2, TUBA3E, VAPB, SRSF6, HDGFL1, FEM1A, OOEP, CARTPT, DTX3L, KHDRBS1, SLC50A1, RUSC2, PPID, B4GALT2, LCE3C, KCNK18, REPS1, RNF113B, ZNF597, PACRGL, ACAT2, DYNC2LI1, OPN1SW, XAGE1B, PRDM7, POMT2, DMRTC1, XAGE1A, LRFN1, MYOG, MRI1, PCBD2, NDUFB6, CCM2, RELN, NAT14, SUN2, FAM149A, NOC2L, OR1J1, LUZP4, MAGEA2, SPACA1, PABPC3, POTED, KLHL5, SHCBP1L, CIBAR1, OR6A2, SPATA22, TAS2R46, TBX18, UGT1A6, RBPJL, NPB, FGF6, SH3RF3, CDX1, NT5C3A, HSPB6, TEX12, NAP1L5, ANAPC13, DEFB123, SRSF8, NOX5, TP73, SYCE1, CDC14C, KALRN, PDE6B, DLX4, TMEM63C, PPP1R2B, CD7, NRXN3, NCS1, UGT1A1, CAMK1, PDHA2, CR2, ZNF474, BMP4, SH3YL1, C1orf35, TRIM5, ENOX1, TTLL10, H3C1, KRT85, SKA1, TRIML2, NDUFA13, SPNS2, H4C7, TOPAZ1, STK31, NOX4, H2AC8, ISCA2, PRR23A, CYB561, ADPRHL1, HECTD2, ARFGAP1, TKTL2, RRM2, FGFBP3, ADCY4, CD38, NTF3, RNF17, HSDL2, DIRAS3, SEMG1, H3-5, PRR23C, ADAD2, ADRA2B, MEST, BRDT, PCDHA1, BMPR1B, NLRP12, CACNB4, RSAD2, TPSB2, ITGAV, CUL4B, H4C1, TFDP3, CASKIN2, TAS2R30, CIMAP2, UGDH, OR52H1, PRR20A, TAGLN2, H2BW1, EVI5, POTEH, S100A4, ENO2, SRY, SPTBN4, DBH, PCDHA13, TRIM36, DAZ3, MID1IP1, RPL13, LSAMP, ELOA2, DDX4, PAQR4, CCER1, KLRC1, CPEB4, PDIA3, RARB, CRISP3, IKZF1, MAGEB1, NCKAP1L, SMAD1, KRT83, TRIM73, OTUD4, XAGE5, CPT2, PRMT2IP, MYLK, MSANTD1, PACS2, UTP4, MOCS3, DYNC1H1, OR6C4, MGAT4C, NEFH, SERPINB10, CCDC59, RAP1B, HNF1A, LGALS8, COXFA4, AURKC, FAM228A, RTN1, HRH2, C1QTNF9, FRMD1, BEND2, POTEM, DLGAP1, ZMAT3, GTF2A1L, LYPD2, DAZAP1, SLC35A2, CCDC86, FAM184A, PHF12, VCF1, SPO11, NPFFR2, GRAMD4, PEG3, CNIH3, CPNE7, CMTM1, GRK7, SPRR3, MTMR11, UBXN10, RFPL3, TERT, GIMAP7, BAIAP3, SPPL2B, APOBEC4, SIK2, TMEM41B, CETN1, KLHL4, ASPA, FBXO40, FTMT, ARHGEF18, SCT, MX2, SOX30, ADAD1, DEFB128, LONRF1, TGM5, SPESP1, LCN8, PCDHGA4, GJA1, DMRTC1B, OR8B8, DAZL, XKR5, TMEM38B, TRPC7, ZNF718, NAA60, ETFBKMT, AKR7L, SRSF5, PPP1R2C, AP3B2, EFCAB10, HUS1B, SSTR4, KLF14, SLC25A31, SLFN11, TBX22, CFAP58, GNAS, CXorf49, CYFIP1, KCNA2, SDF4, ZEB2, ZIM2, HORMAD1, COX8C, GALNT16, MROH1, PRDM9, PLXNB1, LLGL2, ALPL, ELP4, BPY2C, KHDRBS2, ZNF595, RGPD3, HTR1A, CSNK2A2, PBX3, FANK1, RXFP3, FMR1NB, KLK8, ZNF558, CEP162, OR8J1, ISG20, RPUSD1, VCX3A, BPY2, CD5, CCN4, TAF1L, ZNF534, GTSF1, UBL3, CNOT9, SUPT20HL2, DPEP3, KCTD17, GUF1, SEMA3D, TTC28, SRGAP3, SLC16A3, GLTP, CALML3, MAGEA6, LSM7

Column: supp_gkr120_TableS2-NB2_5mC_peak_table.xls-peak_chip_NB2-5mC-loess_ann-Unnamed_13
Caption: Supplementary Data
Genes (1026): TNN, PCDHA12, KCNN1, OR2C3, TMEM8B, MVD, BCR, ZFPM1, ZNF425, MISP, PLCXD1, ITGB2, PTPN21, NR4A3, LRP1, PRDM15, PTGDR2, ADI1, WDR89, DPYSL4, NTF3, LMNB2, CYFIP1, PCDHA6, CDKN2A, ZBTB17, SUN1, PPP2R3B, TEX101, DNAH17, OPCML, KLHDC7A, REPIN1, TMEM151A, CCDC154, SACK1H, CPAP, PRAM1, PLEC, ADAMTS17, TMEM200B, ZAR1L, HS3ST3B1, ZAP70, MRNIP, POTEF, ANKRD11, KLHL34, SCARA5, MYT1, TTC7B, MED16, WFS1, MMP17, EVPL, FMN2, INPP5E, TNFAIP2, CACNA1E, ZNF629, NYAP2, KNDC1, UGT1A5, DICER1, PCDHA13, TBC1D22A, GATAD2A, CTTN, SCAMP4, CAVIN1, NRROS, TRPC3, RHBDF1, NXN, SYDE1, GTPBP6, CELSR1, PLEKHA5, HSF2BP, THBS2, CDH4, PLCH2, SLC22A1, KCNQ1, MUC2, ESR1, MORN1, CHRFAM7A, PLXNA3, CDH20, NPHP4, MATCAP1, KDM4B, BAIAP2, HECW1, ZNF317, ZNF366, B3GAT1, DIDO1, RTN1, MPST, E4F1, KLHL26, AGPAT3, GRIN2D, CAPN15, FOXO3B, AKAP8, MAGEB1, TBC1D16, KCNC4, BEND2, SV2C, TRERF1, EXD3, ADAMTS7, EPHA2, RBM47, TRAF7, PRR5, SDK1, NKX3-2, TCERG1L, SLC6A3, TEX14, FBXO8, DLGAP2, SPMIP7, FIBCD1, CHST3, ZNF827, ZNF764, TNFSF9, NRBP2, LMF1, IGFALS, IGSF9B, ADAMTSL2, TBCD, SMOC2, POFUT2, MMP28, CHRNA7, ZNF205, AHRR, SLC19A1, DUSP4, ZNF787, ARID3A, CACTIN, NRXN1, PCBP3, IL36B, CILP2, POLRMT, TRIM3, TMPRSS6, ABCA13, IDUA, RBP3, KCTD15, CYTH3, AJM1, JPH3, OBSCN, KSR2, ARHGAP27, SNX29, EPHA8, CELSR2, FAM120B, COL6A2, AP3D1, CTDP1, FBXL18, ZNF785, COL22A1, GSTZ1, MFHAS1, DGCR8, RBM14, NELFA, KCNG1, KLHL36, TAFA5, ZNF496, METAP1D, RRAD, CNTNAP3, ZSCAN18, SPRED2, FARP1, HK3, NPC2, GPR20, MYORG, ZFYVE28, PCDHA2, LDLRAD4, WNT5B, ELFN1, UBE2I, GJB3, CHST12, ADGRA1, PCDHA4, ATAD3A, CRACD, CHTF8, RFLNB, C1orf159, INPP5F, TNFRSF1A, LRRN4, GDF10, NOX5, KIF17, TRIO, PNPLA7, GALNT9, PLEKHF1, FAM20C, RIN3, ARMH1, DCHS1, CERK, FKRP, PDZD4, BRAT1, PCDHGB1, GPR39, GLI3, CPLX1, DNAAF5, SHROOM3, CLIP2, SOX8, P2RY2, ALDH4A1, SCARF1, SLC12A7, C2CD2, UGT1A9, DSCAML1, MLF2, ZNF319, PRDM16, DLGAP4, SPIRE2, EXOC3, MCPH1, IGSF9, AICDA, BHLHE40, GSE1, MAML3, MYH7, HK2, GRM6, SAFB2, RAB40C, RB1, RYR2, RGS12, SHANK2, METRNL, AMY2B, ZNF837, SCAF1, NOTCH1, PDCD6, ERICH1, NID1, TMEM255B, CACNA1I, BID, STRA8, CAMTA1, ABR, MPRIP, PTPRS, SYT3, DACT2, COLEC11, OLFML2A, NPAS3, RFX2, SALL3, KCNK15, CLCA4, CSNK1G2, TPD52L2, MYH14, IRGC, SEC16A, SLCO3A1, UNKL, ALPP, LYRM4, UGT1A10, MTCL1, RAI1, EHMT1, UNC13A, GNAS, CIT, NLRP4, PANX2, SLC9A3, FLNA, LRRC4B, ATP11A, PDIA2, GAL3ST1, FGR, KCNG2, B3GALT6, ANKRD13C, EPHB4, PRR23C, SLC66A2, RGPD8, ADCY9, MAEA, BOLL, CT47B1, KIAA1549, TRPM5, H3-3B, CHST1, ZNF324B, PTGFRN, SLC25A29, RIPK4, TBC1D24, CACNA1H, EMC10, AKAP17A, MGAT1, TPO, HAS1, OLFM1, STX11, WDR81, TIPE1, DISP3, MCF2L, LAMA5, KCNQ2, RGPD4, ABO, ASMT, NDUFS7, TENM2, MAPK4, HS3ST2, ARHGAP23, COL4A3, CBX4, SMAD6, VIPR2, JARID2, KLHL6, FAM47B, SAFB, GABRA5, ZNF503, METTL25, SBK1, KIF24, CEP170B, ACTL9, KCNC1, LRPAP1, CDC34, RGL1, LRRFIP1, AXIN1, RBMXL3, ZNF668, ADGRD1, ARHGEF18, BANP, TCF3, USH1G, PPL, AKAP12, CHRNB2, SNU13, CHTF18, IGDCC3, KLRC1, CHLSN, GSDMD, PRR4, SLX9, MACROD1, CACNG2, ZC3H12D, NR1H2, LRRC32, TRAPPC12, DPP9, CCNL2, CELF6, DOT1L, ZNF853, GNAT1, NF1, KLHL35, OSBPL7, IRS2, LCN15, SERGEF, CRLF2, CHST8, KCND3, FAM171A1, WNK2, ACTN3, TRH, MXRA5, ZNF358, ZNF746, ARHGEF10L, SLC45A4, SSTR3, BCL11B, CENPF, DRD5, FGF3, FBRSL1, FNDC1, ADSS1, WDR24, UGT1A6, ACTN1, ASMTL, ALPL, KHDC3L, STEAP3, RBPJ, WSCD1, NCLN, UBXN6, SLCO1A2, UST, FLNC, PIEZO1, BEND7, TADA2B, CTSD, KCNJ14, LATS2, FRMD1, PRH1, HCN2, ZNF71, DNAJC5, TECTA, ESYT2, PLIN5, RHOXF2B, NEDD4L, SYNGR1, MOB3A, ZNF536, SNX8, SPTB, PCDHA7, SHC2, SORBS2, ATAD3B, DENND2B, USP42, ABHD16B, IQSEC1, CLEC16A, HDAC4, PLEKHM3, RGS7, SLC6A18, ZNF648, RUSC2, SPSB4, SNRNP70, PCDHA3, UGT1A4, WDR37, IL17RA, TGFB1I1, MVP, KRT28, CNGA4, ESYT3, DMRTA2, BAHCC1, SLC35F3, EIPR1, LMTK2, PMEPA1, INTS1, FOXO3, MTLN, IFT140, TRIM50, POLG, FASN, USP20, WDR97, ACP1, TNNT3, ADARB1, PTPRN2, ARHGAP45, EPHB2, SLC6A19, H3-4, TBXA2R, MAST1, RASA3, USP6NL, FAM53A, USP37, ATP2A3, MEIS1, RPH3AL, ZNF529, GAK, HELZ2, CHST15, ZNF697, GRM8, MGST1, RGMA, PHLPP1, IL3RA, CASZ1, MYADML2, LINGO3, KCNIP4, GGACT, BRSK2, PGBD5, SFN, KIF7, ZNF469, ADAMTS2, TMEM151B, IRS1, KLHDC4, PCGF3, CAMSAP1, EPN1, ANKRD30BL, PIEZO2, OSGIN1, TENM4, ITPRIPL2, FOXRED2, NINJ2, INPP5D, VAX2, BTBD17, ANAPC2, SDK2, MDGA1, KIAA1614, IMMP1L, NFYA, CACNA1A, UHRF1, CCER1, PANK4, CHFR, TPST2, NTNG2, JAK2, ZNF213, NRXN3, BICRA, TRIP13, ZNF777, TUBB6, RPTOR, ZNF516, KIF26B, QTGAL, INF2, ZNF423, RHOXF2, LPCAT1, ZNF831, TUBB2B, TSC2, FAT3, FBXO44, FLT4, KCNT1, A4GALT, COX10, PDE9A, SBK2, SERPINH1, SNTG2, GNAO1, THOP1, RYR1, BICD2, ARHGEF10, LRFN3, PRAG1, ZNF497, RUNX1, SRRM2, SYCE1, MBD3, OPRD1, RGS20, ZNF835, NOM1, EHD1, GFOD1, C1QTNF4, ROR2, EBF3, ZNF275, TTLL8, PPP1R26, TBC1D1, ARHGEF16, MATN4, RCC1, PEMT, KCNV2, FBXO46, DNHD1, GRIN3B, HS3ST1, TGM3, HIPK2, SURF6, TNXB, SLC16A3, KCNC3, MID1IP1, ATCAY, LAMA3, IGF2BP1, UGT1A7, PCDHA1, FAT2, GMIP, DLGAP1, IQSEC3, ELFN2, WDR27, FRAT1, OLFML2B, CBFA2T3, NLRP7, KLHL17, MRGPRF, ADCY6, ARHGEF7, NOP58, NTM, BEGAIN, C2CD4B, DMWD, STON1-GTF2A1L, GRIN2B, NCK2, BRF1, RNF126, MYO15A, SPG7, LYPD1, BCL11A, KLB, PLCD3, TRIM42, RP1L1, ATP9B, LRP3, ZMYND8, ANKLE2, HAPLN3, TMEM259, TAF4, ENPP7, PDE2A, PKD1, JAG2, CCM2, ST6GALNAC4, SLC39A3, TPPP, TUBB3, BCOR, DNAI1, CELSR3, NYX, SLITRK5, SKI, PDE3A, CA5A, CLASRP, MPPED1, GOLGA3, KCNJ4, BEND3, ADAMTSL1, DRC5, CDK11B, TNFRSF1B, ETS2, ARHGAP31, ENOX1, PTDSS2, CACNA1C, EGR1, SLC4A11, CFAP74, TRAF2, ULK1, ZBTB46, EXOC2, NOTUM, MAFG, RREB1, HPCAL1, ACOX3, ISLR2, ZNF628, ZNF598, GREB1, CCDC185, RASD2, MAST4, SORCS2, COL6A1, HRH2, ST8SIA5, PLEKHG4B, CHD5, B4GALNT4, MCM2, SELENOO, SIPA1L3, CDK19, SH3BP5L, P2RY8, TJP3, ZNF710, UNC79, SLC9D1, MEX3D, PCDHA10, EZHIP, AUTS2, SAMD4A, GPC1, RTP1, KCNJ12, EPPK1, NOS1AP, PXDN, GRM3, PCDHA11, ARHGAP22, STAU2, GNG7, GZF1, COL20A1, C10orf71, MTCL2, LIF, ZNF467, TNK2, IGF1R, GALNS, KEAP1, ADD2, CHST6, CITED4, PARP9, ZBTB20, UGT1A8, MYT1L, ZSWIM4, UMODL1, RGPD3, INPP5A, ALPI, OPA3, AJAP1, ATP10A, GLB1L2, PCNT, NGFR, GPR35, KCNK3, PDE10A, CDC42BPB, HSPG2, MYOM1, IGF2R, KDM2B, REXO1, RTL1, CNTNAP1, CHRNA10, PCDHGA1, CDH15, SLC26A1, FCGBP, GABRD, ERCC6, FRMD4A, CKAP4, SDF4, ZNF74, LHX2, PTBP1, NFATC1, PCDHGA2, PAX3, HTR5A, PCDHGA3, TCF23, PACS2, ZNF286A, EHD2, TXNDC9, GRIK5, ZKSCAN7, SH3PXD2A, CDR2L, MYH6, CUX2, CLDN23, GPR146, JAKMIP1, HS3ST3A1, OTUD6A, TUBGCP2, TP73, GRM4, ZSCAN10, HIC2, GATA5, TJP2, CRYL1, PDZRN3, KATNAL2, SFMBT2, BLCAP, ZBTB7A, PCDHA9, NT5C1B, RAB7A, JAKMIP3, TSNARE1, JPH1, ZBED4, SH3BP4, ZNF707, GNA11, ABCA7, HHIPL1, ICA1L, MTCL3, CHST2, CHST5, WIZ, SLC25A24, GAL3ST3, MGAT3, GDF5, FZD1, EFCAB11, PRKAR1B, HOXA10, IRGQ, RSPH6A, SOX4, GET4, GPER1, ANK1, TRAPPC9, PDIK1L, CBS, PNMA8B, PAX8, DGKQ, SHISA6, ZNF696, HAPLN4, KIF26A, KCNJ11, JPH2, PPARA, DNAJB6, BEST2, TSSK6, PPP1R13L, RASGEF1C, DBNDD2, GPT, ADPRHL1, POMC, DNAH5, HPCAL4, PCDHA8, PML, GJA3, POLR3E, LONP1, CHDH, RUNX3, KLHL40, CEP63, FRMPD4, GNPTG, CLCN7, MN1, CEP72, FGF23, KCNF1, EPHA10, ALPG, DRC7, NFATC2, CLDN18, PIK3CG, FOXK1, TOR4A, HLA-DQB2, PCDHA5, PRKCZ, GABRB3, DIP2C, ASPSCR1, TERT, MAGI1, LRP5, SBNO2, MAPK8IP1, EFNA1, AGAP3, ZNF324, ZNF517, SLC43A2, GATA6, FSTL3, AGAP1, NLRP12, CACNA2D4, LRRC3, MRAP, ARHGEF4, NR2E1, USP49, FBXL7, GATA4, FLRT1, CDH5, LRCH2, PWWP2B, FAM47A, ZNF672, TEAD3, RIMBP2, ABCB9, FZD9, RBFOX1, PI16, AP2A2, IFI6, APBA1, ZNF618, FAM124A, EPN3, ITPK1, MEST, UGT1A3, TSPEAR, COL18A1, TUBB2A, MAD1L1, SELENOT, KLK15, FHOD1, HERC3, ING1, NFKBIB, ADAMTS10, MEGF6, TMEM250, RPL13, TAS1R2, ADRA1D, WNT7B, MAP1S, NUCLEOLIN, TFDP1, GJA8, ALOX5, PLXNB2, TUSC1, ZNF331, CPTP, FHOD3, WNT5A, NR5A2, EFHC2, MYO9B, EDAR, RAB11FIP3, SPPL2B, VRTN, PRKN, TOP1MT, OCA2, MSANTD1
